Paper: PMC13480448
Gene lists read by software from the paper's tables and supplementary files (Rummagene). Names were converted to human gene symbols, whatever the organism studied; row order is not kept.

Column: v1.xml-Table_4-Compound_1; v2.xml-Table_4-Compound_1
Genes (8): ATP5PF, F10, F2, F3, F5, F7, F8, F9
